Source: Rummagene, which extracts columns of genes from supplementary tables. Genes are given as human symbols even where the study used another organism, and not in the table's order.

Genes (7): BCL2, ESR1, FGF2, HIF1A, HSP90AA1, IL10, IL6
Column: IJMM-58-6-06010-Supplementary_Data2.pdf-1-TP53

Genes (5): IL18, NFKB1, TGFB1, TLR4, TNF
Column: IJMM-58-6-06010-Supplementary_Data2.pdf-3-IFNG

Paper: PMC13712498
